Paper: PMC10261041
Gene lists read by software from the paper's tables and supplementary files (Rummagene). Names were converted to human gene symbols, whatever the organism studied; row order is not kept.

Column: 41467_2023_Article_39020.pdf-80-CRIP1
Genes (29): KRT6A, IFI6, IFITM3, CCL27, GJB2, TYMP, SPRR2A, ID3, DMKN, SERPINB2, C12orf75, TPPP3, IFI27, FABP5, CLDN1, S100A9, MYC, LSP1, SYT8, S100A7, CCL20, ID4, LTF, POSTN, MT1X, TGFBI, SPRR2D, S100A8, ID1

Column: 41467_2023_Article_39020.pdf-80-MYC
Genes (29): CCL27, ZFP36L1, CLDN1, ADRB2, MT1X, PI3, S100A7, KRT16, LSP1, KRT6A, KRT6C, CRIP1, S100A8, CRABP2, CYP1B1, KRT6B, CYP1A1, FTH1, TSC22D1, S100A9, SNAI2, SERPINB4, FABP5, CXCL14, SPRR1B, SPRR2E, SPRR2A, S100A2, APOE

Column: 41467_2023_Article_39020.pdf-80-C1orf68
Genes (29): KRT2, S100A9, OVOL1, CXCL14, SCEL, FLG2, SERPINB3, S100A8, S100A7A, GJB2, S100A7, KRT6B, PI3, SPRR2A, FLG, NR4A1, C5orf46, HES1, KRT16, SERPINA12, GAN, DEFB4A, MYC, KRT6A, SERPINB4, ZFP36L1, SPRR2B, SPRR2F, HOPX
